Paper: PMC4980658
Gene lists read by software from the paper's tables and supplementary files (Rummagene). Names were converted to human gene symbols, whatever the organism studied; row order is not kept.

Column: srep31340-s2.xls-Supplementary_Table_S1-Unnamed_1
Caption: Supplementary Table 1
Genes (408): NUP62, TSN, CD209, OAS1, TRAF3IP3, DPF1, NID2, ARHGAP32, PI4KA, PKN2, PAK4, SRPX2, CDK6, DDX5, APOE, LYN, MBP, NCAN, H4C16, PABPN1, DNAJA3, TBC1D2B, PARVG, LAMC3, SLC22A7, ISLR, SVEP1, MEGF6, SRRT, CD81, FRS3, SLIT2, AHSA1, SMYD3, LRRCC1, LAMA5, SESTD1, KIAA1549, PPP4R3B, TAF9, PITX1, EFEMP2, CBY1, UBA3, ITGB1, KIF17, EIF2AK2, STAT3, YWHAZ, GRN, ZZZ3, SSX2IP, CORO1B, CSNK2B, ARFIP2, EEF1A1, DICER1, PSMB8, PCYT2, FMNL1, CEP250, PRKACA, PRMT5, NDC80, CEP152, SIAH1, KRT19, NR4A1, MAPK7, MLXIP, HOXD8, SERPINF2, CD5L, MT-CO3, RNF31, TRIP11, SCARB1, JAG2, STRBP, NUCLEOLIN, UBQLN4, TGFBR1, KRT8, SPON1, PDPK1, AEBP1, FAS, APOA1, TNFRSF1A, B2M, FYN, ARNT, EIF1, BCL6, GLYR1, ST3GAL1, TRIM27, VTN, JAK2, LAMB2, LTF, DOCK7, SBF1, BCAN, YWHAE, USP19, VIM, FHL2, SORBS3, CTSB, STAB1, C7, USHBP1, SRC, PSMA6, SERPINC1, ACP1, EFEMP1, ITGB4, FRMPD4, TRIO, BCAR1, VPS52, CCNH, AHNAK, EIF2AK3, TSPOAP1, NPM1, OS9, NAP1L1, GPS2, GLRX3, CALR, SNX4, LRRC7, ARAP1, PLEKHG4, SLF2, CALCOCO2, TP53BP2, RSF1, GSK3B, CDK1, FBXL2, TBXAS1, AGT, AXIN1, RPL18A, CDKN1A, FBN1, FBLN2, AZGP1, SECISBP2, SSR4, LIMS2, ITGAL, PKM, CFP, RSPH3, EIF4ENIF1, CCDC86, RASAL2, MSANTD3, NOTCH1, NID1, PTPRN2, CELSR2, FKBP7, TP53, JAK1, HLA-A, PRM1, ACTN2, ZMYM2, YY1AP1, DEAF1, LTBP4, INF2, SDC2, BEND7, LTBR, TMEM63B, ZCCHC7, HCK, ATF6B, CLEC4M, LCK, MVP, CHPF, HNRNPK, CCHCR1, VPS9D1, IPO5, DCAF6, SERTAD1, UBQLN1, NAP1L2, ARHGEF6, TRIOBP, GBP2, XAB2, PPIB, ERC1, EIF4A2, CCN2, TP73, FAM120B, CADPS2, KPNA1, GAPDH, CADPS, BAX, ZNF646, VPS35, ROGDI, RABEP1, LRRTM1, MOB1A, FADD, H2BC26, TAF11, PICK1, ACTN1, CIDEB, NELL1, HLA-E, PPP1R13L, L3MBTL3, FUNDC2, AGRN, CENPC, RXRA, NEFM, CEP192, CFAP100, PDLIM5, ANKRD12, ARFIP1, PSME3, TGFB1I1, RINT1, EP300, TTC4, EGFL7, SMURF2, SRCAP, AFDN, INO80E, BCKDK, IPO4, CFL1, PFN1, SSB, ASXL1, CEP120, NELL2, COL4A2, RIPOR1, HSPD1, MORC4, GFAP, RCN3, SERPING1, RAI14, VAPB, PRRC1, BIN1, UXT, GSK3A, TF, HOMER3, GRB2, ZG16, BCL2A1, APOA2, FBLN5, SLIT1, SPICE1, PSMB9, KIF7, JUN, PDE4DIP, RAF1, MAGED1, SDCCAG8, KRT18, CHUK, C1QBP, RAB14, TUBB4B, MAPK12, DDX3Y, OBSCN, PTBP2, POU3F2, NUP214, KANSL2, CD68, NDRG1, VAPA, MMRN2, MGP, PLSCR1, SMAD3, CEP85, SETD2, HIVEP2, ELAC2, SPOCK3, YWHAB, UBASH3A, MORF4L1, FTH1, FIGNL1, DPP7, GIN1, XRN2, ZHX3, ALG13, ZNF281, IKBKE, FUCA2, C1orf94, ACLY, LZTS2, TATDN1, HAO1, SEPTIN10, FES, FXYD6, NUCB1, PIK3R1, AKT1, DDX3X, CEP57, ANKRD28, FBN3, PKNOX1, SLC31A2, ARHGEF28, TAF1, RBM4, PTMA, GAA, CRABP1, PARP4, RUSC2, FBF1, LPXN, LDB1, SORBS2, MPDU1, TXNDC11, IGLL1, CANX, NFE2, SYNE1, BEND5, DLAT, CSK, SLIT3, DES, TMF1, VCAN, SYNPO2, THAP1, SNRPD1, TACSTD2, HSPA5, YY1, TASOR2, FBLN1, FLAD1, RRBP1, VWF, TICAM1, ZBTB1, CCDC66, TMSB4X, CREB3, SFRP4, GON4L, GOLGA2, STAT1, CEP63, SF3B2, PMVK, TRAF2, GNB2, THBS1, LMNB1, TRIM23, TBK1, ZNF410, PML, PNPLA8, CDC23, CREBBP, SHARPIN, CEP68, KHDRBS1, TBP, NEFL, PRMT1, FN1, MS4A6A, MEGF8, FAM135A
